Paper: PMC4689586
Source: Rummagene, which extracts columns of genes from supplementary tables. Genes are given as human symbols even where the study used another organism, and not in the table's order.

Column: pone.0145635.s004.docx-0-Symbol
Caption: **S1 Protocol**  Detailed RT-PCR protocol for the hormone receptor analysis incl. a complete list of the primers used.(DOCX)  Click here for additional data file
Genes (5): ACTB, ADRB2, HPRT1, NR3C1, PRKG1
